Paper: PMC10538969
Gene lists read by software from the paper's tables and supplementary files (Rummagene). Names were converted to human gene symbols, whatever the organism studied; row order is not kept.

Column: Datasheet3.docx-0-Gene
Genes (16): NR3C1 TRPA1 FAAH PKLR OPRM1 VEGFA AVPR1A KCNS1 FAM193A ADRB2 DRD3 CACNA2D3 DRD2 GCH1 COMT IL1A
